Paper: PMC12242766
Gene lists read by software from the paper's tables and supplementary files (Rummagene). Names were converted to human gene symbols, whatever the organism studied; row order is not kept.

Column: gkaf648.nxml-Table_1-RESOLVE
Genes (17): PSMD1, RPS13, RPS15, RPS16, RPS17, RPS18, RPS19, RPS20, RPS21, RPS23, RPS24, RPS25, RPS26, RPS27, RPS28, RPS29, RPS5

Column: gkaf648.nxml-Table_2-Driver_gene
Genes (14): ARID1A, BCL2, BRAF, CREBBP, CSMD3, CTNNB1, DDX3X, EZH2, KRAS, MYC, PIK3CA, SMARCA4, SPOP, TP53
